Gene lists read by software from the paper's tables and supplementary files (Rummagene). Names were converted to human gene symbols, whatever the organism studied; row order is not kept.

Genes (461): A1CF, ABCG2, ABHD3, ACADS, ACADVL, ACVRL1, ADAMDEC1, ADH1B, ADH1C, ADRA2A, ADTRP, AGR3, AGT, AHCY, AHCYL2, AKAP19, AKR1B10, ALDH1A1, ALKAL2, ALPI, AMPD1, ANPEP, ANXA9, APCDD1, APOBR, APPL2, AQP8, ARID3A, ARL14, ASAP3, ASCL2, ASPA, ATAD2, ATP2A3, ATP8A1, ATP8B1, AURKA, AZGP1, B3GNT6, BCAR3, BCAS1, BCHE, BEST2, BEST4, BMAL2, BMP2, BMP4, BTNL3, BTNL8, C11orf86, C1orf115, C2, CA1, CA12, CA2, CA4, CA7, CAPN9, CASP7, CCDC68, CCL20, CCL23, CCNB1, CD177, CD1D, CDC25B, CDH3, CDHR2, CDHR5, CDK1, CDK4, CDKN2B, CEACAM1, CEACAM7, CEBPB, CEL, CEMIP, CENPF, CEP55, CES2, CES3, CFD, CHEK1, CHGA, CHGB, CHI3L1, CHP2, CITED2, CKMT2, CLCA1, CLCA4, CLDN1, CLDN2, CLDN23, CLDN7, CLDN8, CLIC5, CNNM4, CNTN3, COL10A1, COL11A1, COL1A1, COL1A2, COL4A1, COL5A1, COL5A2, COL6A3, COXFA4L3, CPT2, CRIPTO3, CSE1L, CST1, CTHRC1, CWH43, CXCL1, CXCL10, CXCL11, CXCL12, CXCL2, CXCL3, CXCL5, CXCL8, CXCL9, CYP2C18, CYP4F12, CYP4X1, DACH1, DEFB1, DENND2A, DHRS11, DHRS9, DNASE1L3, DPEP1, DSC2, DUSP14, EDN3, EDNRA, EGFL6, ELOVL5, ELOVL6, EMP1, ENC1, ENTPD5, EPB41L3, EPHX2, EPHX4, ERCC6L, ERN2, ERP27, ESM1, ETFDH, ETHE1, ETV4, EXOSC5, FABP1, FABP2, FABP6, FAM107A, FAM107B, FAP, FCGBP, FGFBP1, FGL2, FLVCR2, FMO5, FOXQ1, FUCA1, FXYD3, FXYD5, FZD3, GALNT12, GALNT6, GBA3, GCG, GCNT3, GDF15, GDPD2, GDPD3, GDPD5, GLTP, GNA11, GNG4, GOLM1, GPA33, GPAT3, GPSM2, GPT, GRAMD2B, GSTA1, GTF2IRD1, GTF3A, GUCA2A, GUCA2B, GZMB, H1-2, HEPACAM2, HGD, HHLA2, HIGD1A, HILPDA, HMGCS2, HMOX1, HOMER1, HOXA5, HOXD1, HPGD, HRCT1, HSD11B2, HSD17B2, HSD3B2, HSPH1, IFITM1, IFITM2, IFITM3, IGF2BP3, IL1R2, IL6R, INHBA, INSL5, IQGAP2, IRAG2, ITLN1, ITM2A, ITM2C, ITPKA, JCHAIN, KBTBD11, KIAA0513, KIF4A, KLF4, KLK1, KRT20, KRT23, KRT6B, LAPTM4B, LDHD, LGALS2, LGALS4, LGALS9, LGR5, LIMA1, LPAR1, LPCAT4, LRP8, LRRC19, LXN, LY6E, MALL, MAOA, MAP3K20, MB, MCM10, MEP1A, MEP1B, MFAP2, MGLL, MMP1, MMP10, MMP12, MMP28, MMP3, MMP7, MS4A12, MT1E, MT1F, MT1G, MT1H, MT1M, MT1X, MT2A, MTHFD2, MUC2, MUC4, MYC, MYO1A, MYOT, NAAA, NAT1, NAT2, NEBL, NEDD4L, NFE2L3, NHERF4, NKRF, NMU, NPY1R, NR1H4, NR3C2, NR5A2, NXPE1, NXPE4, NXT1, OASL, ODAM, OLFML2B, OSBPL1A, P3H2, PADI2, PAFAH1B3, PAPSS2, PARM1, PBLD, PCK1, PCSK7, PDE6A, PDE9A, PGCKA1, PGM1, PHLDA1, PHLPP2, PIGR, PIGZ, PKIB, PLAAT2, PLAC8, PLAU, PLCD1, PLCE1, PLCL2, PLS3, PMAIP1, PMEPA1, PPAT, PPBP, PPM1H, PRKACB, PROCR, PROX1, PSAT1, PTGDR, PTGS2, PTP4A3, PTPRH, PUS7, PYY, RAPGEFL1, RARRES1, RBM47, REG1A, RETSAT, RFC3, RHOF, RIOK3, RIPK2, RNASEH2A, RNF186, RNF43, RPP40, RRM2, RUNDC3B, RUVBL1, S100A14, S100A9, S100P, SACK1E, SCD, SCGB2A1, SCGN, SCIN, SCNN1B, SCUBE2, SELENBP1, SELENOP, SEMA6A, SERPINE2, SGK1, SGK2, SHMT2, SI, SLC12A2, SLC16A9, SLC17A4, SLC1A1, SLC20A1, SLC22A5, SLC26A2, SLC26A3, SLC30A10, SLC44A4, SLC4A4, SLC51B, SLC5A6, SLC7A11, SLC7A5, SLC9A2, SLCO1B3, SLCO2A1, SLCO4A1, SMPDL3A, SNTB1, SNX10, SORD, SOX9, SPIB, SPINK4, SPINK5, SPON1, SPP1, SQLE, SQOR, SRPX2, SST, ST6GALNAC1, ST6GALNAC6, STC2, STMN2, STYK1, SULF1, SULT1B1, SYTL2, TACSTD2, TCFL5, TCN1, TEAD4, TENT5C, TESC, TEX11, TFCP2L1, TGFBI, TGIF2, THBS2, TIMP1, TMEM100, TMEM158, TMEM171, TMEM97, TMPRSS2, TMT1A, TNFRSF12A, TNFRSF17, TNFSF10, TOP2A, TOX, TPX2, TRIB3, TRIP13, TRPM4, TRPM6, TSPAN1, TSPAN5, TSPAN7, TST, TTK, TUBAL3, UBD, UBE2C, UGDH, UGP2, UGT2A3, UGT2B17, VILL, VIPR1, VSIG2, VSNL1, VWA5A, WNT2, XDH, XPOT, ZG16, ZNF239, ZZEF1
Column: BRI2019-6469420.nxml--Name
Caption: 100 genes with the highest Pearson correlation coefficient were considered to be significantly coexpressed (**Table 3**)  GUCA2A coexpressed genes in the TCGA databaseGUCA2ATMIGD1CA4GUCA2BSCNN1BCDKN2B-AS1LINC00974CA1OTOP2B3GNT7CA2CLDN8CLCA4MS4A12CEACAM7BTNL3SLC25A34C11orf86CLDN23EDN3RP11-35P15.1B3GALT5-AS1SULT1A2PYYZG16ALPISLC25A47P1BTNL8BEST4CD177ST6GALNAC6CDHR5TRPM6SEPP1KRTAP13-2SLC4A4RP11-203J24.9MYPNRP11-202A13.1SLC30A10SLC26A3SMPD1CDKN2B-ASRN7SKP127HHLA2TMEM82LYPD8CD177P1SCNN1GABCC13GDPD2TTC22B3GALT5C2orf88DHRS9TSPAN1INSL5TMEM253SDCBP2SLC17A4PLAC8MMP28PPYPLA2G10GLRA4ITM2CTRIM40SMPDL3AMALLBCAS1CDKN2BSLC51BBMP3AMPD1ENTPD5PTPRHRPL12P14RP11-92A5.2AC106869.2MUC12CASC18PEX26TMEM72GLDNTEX11NAAATRANK1SMIM6LINC00507AOC1CDHR2APPL2TMPRSS2CCDC152TRPV3NPY2RGNA11ACVRL1SEMA6DGPR15RP1-117B12.4

Genes (83): ACVRL1, AKAP19, ALPI, AMPD1, AOC1, APPL2, B3GALT5, B3GNT7, BCAS1, BEST4, BMP3, BTNL3, BTNL8, C11orf86, CA1, CA2, CA4, CCDC152, CD177, CDHR2, CDHR5, CDKN2B, CEACAM7, CLCA4, CLDN23, CLDN8, DHRS9, EDN3, ENTPD5, ERLN, GDPD2, GLDN, GNA11, GPR15, GUCA2A, GUCA2B, HHLA2, INSL5, ITM2C, KRTAP13-2, LYPD8, MALL, MMP28, MS4A12, MUC12, MYPN, NAAA, NPY2R, OTOP2, PEX26, PLA2G10, PLAC8, PPY, PTPRH, PYY, SCNN1B, SCNN1G, SDCBP2, SELENOP, SEMA6D, SLC17A4, SLC25A34, SLC26A3, SLC30A10, SLC4A4, SLC51B, SMPD1, SMPDL3A, ST6GALNAC6, SULT1A2, TEX11, TMEM253, TMEM72, TMEM82, TMIGD1, TMPRSS2, TRANK1, TRIM40, TRPM6, TRPV3, TSPAN1, TTC22, ZG16
Column: BRI2019-6469420.nxml--Genes

Paper: PMC6701329
